Paper: PMC4243378 (part 1 of 2)
Gene lists read by software from the paper's tables and supplementary files (Rummagene). Names were converted to human gene symbols, whatever the organism studied; row order is not kept.

Column: 13059_2014_494_MOESM1_ESM.xlsx-S1_5_known_CIITA_targets-Known_CIITA-targets
Genes (28): BRD2 CD74 HAUS5 HLA-DMA HLA-DMB HLA-DOA HLA-DOB HLA-DPA1 HLA-DPB1 HLA-DQA1 HLA-DQA2 HLA-DQB1 HLA-DQB2 HLA-DQB3 HLA-DRA HLA-DRB1 HLA-DRB5 MYBPC2 PSMB8 PSMB9 PSMD3 RAB4B RFX5 TAP1 TAP2 TPP1 TRIM26 ZNF672

Column: 13059_2014_494_MOESM1_ESM.xlsx-S1_6_Gene_sets_CIITA_BIs-All_CIITA
Genes (393): ACTB ACTR2 ADCY7 AFF1 AGBL5 AHR AKT1S1 AKT2 ALCAM ALOX5 ALOX5AP ANKRD22 APOL2 ARF6 ARIH1 ARPC1B ARRDC3 ASGR2 ATF7IP ATP6V1C1 B2M BACC1 BCL10 BCL6 BCLAF1 BRD2 BSCL2 BTG1 C12orf60 C6orf62 C9orf72 CACYBP CALHM6 CAP1 CCDC124 CCDC174 CCDC57 CCDC9B CCL2 CCL8 CCNL1 CCR1 CD274 CD68 CD69 CD7 CD74 CD81 CD83 CD86 CDC5L CDK19 CDKN1A CEBPB CEBPZOS CHLSN CHMP1B CIMAP1B CIRBP CLEC10A CLK1 CMKLR1 COQ10B CTBS CTSB CTSZ CXCL10 CXCL9 CXXC1 CYB5D2 DAPP1 DDAH2 DDX3X DDX3Y DDX5 DENND4A DENND4B DIABLO DMXL2 DNAJC27 DPAGT1 DUSP1 DUSP28 DUSP6 DYNC2I2 EEF1A1 EEF2 EIF1 EIF1B EIF4A1 EIF4A2 EIF4G2 EIF5 ENTPD1 ERLIN2 ERP29 ETF1 ETV6 FBXL18 FER FGL2 FIZ1 FOS FOSB FOXN2 FTH1 FTL FUS FUZ G3BP2 GART GBP1 GBP2 GBP5 GLS GLUL GOLGB1 GSK3B GTF2A1 H1-2 H1-4 H2AC21 H2AC7 H2BC15 H2BC21 H2BC5 H3-3B H4C16 H4C4 H4C5 H4C8 HAUS5 HECA HEXIM1 HIPK1 HLA-A HLA-B HLA-C HLA-DMA HLA-DMB HLA-DOA HLA-DPA1 HLA-DPB1 HLA-DQA1 HLA-DQB1 HLA-DRA HLA-DRB1 HLA-DRB5 HLA-E HLA-F HNRNPA1 HNRNPA2B1 HNRNPC HNRNPH1 HNRNPH3 HNRNPK HSP90AA1 IBA57 IDO1 IER2 IFI16 IFI30 IFNGR1 IFRD1 IL15 IL16 ILF2 IRF1 IRF2 IRF2BP2 IRF7 JMJD1C JUN JUNB JUND KAT7 KDM4A KDM4C KDM7A KHDC4 KLF2 KLF6 KLF7 KLHDC7B KLHL24 KRTCAP2 LAP3 LCP2 LEMD2 LRCH3 LRIF1 LY9 LYZ MACC1 MAFB MANF MAPRE2 MARCKS MED25 MED28 MEMO1 MEPCE MGAT1 MOG MORF4L1 MPDU1 MRPL42 MS4A14 MS4A7 MSL2 MTMR6 MYBPC2 NABP1 NAGK NCF4 NCKAP1L NCOA7 NDUFA6 NDUFAF3 NEK9 NFKB2 NFKBIA NFYC NOP53 NSRP1 NUDT15 OAZ1 ODAD3 OLFML2A OMA1 OPA3 OTUD1 P2RX1 P4HA1 PABPC1 PBLD PCGF1 PCYT1A PLAAT4 PLEK PLEKHO1 PMAIP1 PNISR PNRC1 PPIA PPP1R10 PPP1R15A PPP4R3B PREPL PRMT2 PRR14 PRRC2C PSMB8 PTBP1 PTK6 PTMA PURB RAB10 RAB30 RAB4B RALGDS RAPGEF2 RBM39 RBM7 REXO1 RFX3 RFX5 RGS5 RHBDF2 RHOB RHOQ RNF135 RNF149 RNF181 ROCK1 RPAIN RPL12 RPL13A RPL21 RPL22L1 RPL28 RPL3 RPLP1 RPS11 RPS27 RPS29 RPS9 RSRP1 RXRB SAP18 SARAF SAT1 SBDS SCAF1 SCAF11 SCO2 SCYL3 SDE2 SEC23IP SECISBP2 SETDB2 SGK1 SHF SIGLEC7 SIRPB1 SLAMF7 SLC25A19 SLC25A47 SLC2A6 SLC39A10 SLC39A13 SLC43A2 SLX4IP SOCS1 SP1 SPG11 SPOP SRRM1 SRSF3 SRSF5 SRSF7 ST3GAL1 STAT1 STAT3 STK40 SUCO SUPT5H SYNGR2 TAF10 TAGAP TAGLN2 TANK TBCCD1 TENT5C TINF2 TIPARP TLR10 TM4SF20 TM6SF1 TMBIM4 TMEM107 TMEM126A TMEM259 TMSB4X TNF TNFSF10 TNRC6B TOMM40L TPGS1 TPM3 TPP1 TRA2B TRIM26 TRIM38 TRIM69 TRMO TSC22D3 TSPOAP1 TSSC4 TXNIP TYMP TYROBP UBC UBE2D3 UBP1 UQCR10 USF1 USO1 USP15 USP42 USPL1 WDR54 WDR74 XPO6 YEATS4 YES1 YPEL5 YWHAZ ZBTB10 ZBTB4 ZC3H4 ZC3H6 ZEB2 ZFAND5 ZFP36 ZFP36L1 ZMPSTE24 ZNF184 ZNF223 ZNF267 ZNF350 ZNF484 ZNF672

Column: 13059_2014_494_MOESM1_ESM.xlsx-S1_6_Gene_sets_CIITA_BIs-All_CE_marks
Genes (176): ACTB AKT2 ARIH1 ARRDC3 B2M BCL10 BCLAF1 BRD2 BTG1 CACYBP CALHM6 CCNL1 CD69 CD74 CD83 CHLSN CLK1 CTSB CXCL10 CXCL9 DDX3X DDX3Y DDX5 DENND4A DUSP1 EEF1A1 EIF1 EIF4A2 EIF4G2 EIF5 ETV6 FBXL18 FOS FOSB FTH1 FTL FUS GART GBP1 GBP2 GBP5 GLS GLUL GSK3B GTF2A1 H1-4 H2AC21 H2AC7 H2BC15 H2BC21 H3-3B H4C16 HAUS5 HEXIM1 HIPK1 HLA-A HLA-B HLA-C HLA-DMA HLA-DMB HLA-DOA HLA-DPA1 HLA-DPB1 HLA-DQA1 HLA-DQB1 HLA-DRA HLA-DRB1 HLA-DRB5 HLA-E HLA-F HNRNPA1 HNRNPA2B1 HNRNPH1 HSP90AA1 IDO1 IER2 IFRD1 IL16 ILF2 IRF1 JUN JUNB JUND KDM4C KLF2 KLF6 KLF7 LRIF1 LY9 LYZ MAFB MAPRE2 MARCKS MED25 MEPCE MOG MORF4L1 MPDU1 MTMR6 MYBPC2 NABP1 NCF4 NCOA7 NFKB2 NFKBIA NFYC OLFML2A OTUD1 P4HA1 PBLD PLEK PMAIP1 PNRC1 PPIA PPP1R10 PPP1R15A PRRC2C PSMB8 PTMA PURB RAB4B RALGDS RFX3 RFX5 RHOB RPAIN RPL12 RPL13A RPL21 RPL3 RPLP1 RPS27 RPS29 RPS9 RSRP1 SARAF SAT1 SBDS SCO2 SCYL3 SDE2 SGK1 SLC39A10 SOCS1 SRSF3 SRSF5 SRSF7 STAT1 STAT3 SUCO TAGLN2 TM4SF20 TNFSF10 TNRC6B TPP1 TRA2B TRIM26 TRIM69 TSC22D3 TSPOAP1 TYMP UBC UBE2D3 USF1 USPL1 WDR74 YEATS4 YES1 YPEL5 YWHAZ ZBTB10 ZBTB4 ZFAND5 ZFP36 ZFP36L1 ZNF672

Column: 13059_2014_494_MOESM1_ESM.xlsx-S1_6_Gene_sets_CIITA_BIs-All_CIITA_not_RFX5
Genes (274): ACTB ACTR2 ADCY7 AFF1 AGBL5 AHR AKT1S1 ALCAM ALOX5 ALOX5AP ANKRD22 APOL2 ARF6 ARPC1B ASGR2 ATF7IP ATP6V1C1 B2M BACC1 BCL6 BRD2 BSCL2 C12orf60 C6orf62 C9orf72 CALHM6 CAP1 CCDC124 CCDC174 CCDC57 CCDC9B CCL2 CCL8 CCNL1 CCR1 CD274 CD68 CD7 CD81 CD86 CDC5L CDK19 CDKN1A CEBPB CEBPZOS CHMP1B CIMAP1B CIRBP CLEC10A CMKLR1 COQ10B CTBS CTSB CTSZ CXXC1 CYB5D2 DAPP1 DDAH2 DENND4A DENND4B DIABLO DMXL2 DNAJC27 DPAGT1 DUSP1 DUSP28 DUSP6 DYNC2I2 EEF1A1 EEF2 EIF1 EIF1B EIF4A1 ENTPD1 ERLIN2 ERP29 ETF1 ETV6 FER FGL2 FIZ1 FOS FOXN2 FTH1 FTL FUZ G3BP2 GBP1 GBP5 GLUL GOLGB1 H1-2 H2BC5 H3-3B H4C4 H4C5 H4C8 HECA HEXIM1 HLA-DQA1 HLA-DQB1 HNRNPC HNRNPH3 HNRNPK IBA57 IFI16 IFI30 IFNGR1 IL15 IRF1 IRF2 IRF2BP2 IRF7 JMJD1C JUN JUNB KAT7 KDM4A KDM7A KHDC4 KLF6 KLF7 KLHDC7B KLHL24 KRTCAP2 LAP3 LCP2 LEMD2 LRCH3 LY9 LYZ MACC1 MAFB MANF MED28 MEMO1 MEPCE MGAT1 MPDU1 MRPL42 MS4A14 MS4A7 MSL2 NABP1 NAGK NCKAP1L NDUFA6 NDUFAF3 NEK9 NFKBIA NOP53 NSRP1 NUDT15 OAZ1 ODAD3 OMA1 OPA3 P2RX1 PABPC1 PCGF1 PCYT1A PLAAT4 PLEK PLEKHO1 PNISR PNRC1 PPP1R10 PPP4R3B PREPL PRMT2 PRR14 PTBP1 PTK6 RAB10 RAB30 RAPGEF2 RBM39 RBM7 REXO1 RGS5 RHBDF2 RHOQ RNF135 RNF149 RNF181 ROCK1 RPL12 RPL22L1 RPL28 RPS11 RPS27 RSRP1 RXRB SAP18 SAT1 SCAF1 SCAF11 SCO2 SEC23IP SECISBP2 SETDB2 SGK1 SHF SIGLEC7 SIRPB1 SLAMF7 SLC25A19 SLC25A47 SLC2A6 SLC39A13 SLC43A2 SLX4IP SOCS1 SP1 SPG11 SPOP SRRM1 SRSF3 SRSF5 SRSF7 ST3GAL1 STAT1 STK40 SUPT5H SYNGR2 TAF10 TAGAP TANK TBCCD1 TENT5C TINF2 TIPARP TLR10 TM6SF1 TMBIM4 TMEM107 TMEM126A TMEM259 TMSB4X TNF TNRC6B TOMM40L TPGS1 TPM3 TRA2B TRIM38 TRMO TSPOAP1 TSSC4 TXNIP TYMP TYROBP UBP1 UQCR10 USO1 USP15 USP42 WDR54 WDR74 XPO6 YEATS4 YES1 ZBTB4 ZC3H4 ZC3H6 ZEB2 ZFAND5 ZFP36L1 ZMPSTE24 ZNF184 ZNF223 ZNF267 ZNF350 ZNF484

Column: 13059_2014_494_MOESM1_ESM.xlsx-S1_6_Gene_sets_CIITA_BIs-All_MHC_all_CIITA; 13059_2014_494_MOESM1_ESM.xlsx-S1_6_Gene_sets_CIITA_BIs-Monocytes_IFN_MHC_all_CIITA
Genes (22): BRD2 DDAH2 HLA-A HLA-B HLA-C HLA-DMA HLA-DMB HLA-DOA HLA-DPA1 HLA-DPB1 HLA-DQA1 HLA-DQB1 HLA-DRA HLA-DRB1 HLA-DRB5 HLA-E HLA-F MOG PPP1R10 TNF TRIM26 YES1

Column: 13059_2014_494_MOESM1_ESM.xlsx-S1_6_Gene_sets_CIITA_BIs-All_nonMHC_all_CIITA
Genes (372): ACTB ACTR2 ADCY7 AFF1 AGBL5 AHR AKT1S1 AKT2 ALCAM ALOX5 ALOX5AP ANKRD22 APOL2 ARF6 ARIH1 ARPC1B ARRDC3 ASGR2 ATF7IP ATP6V1C1 B2M BACC1 BCL10 BCL6 BCLAF1 BSCL2 BTG1 C12orf60 C6orf62 C9orf72 CACYBP CALHM6 CAP1 CCDC124 CCDC174 CCDC57 CCDC9B CCL2 CCL8 CCNL1 CCR1 CD274 CD68 CD69 CD7 CD74 CD81 CD83 CD86 CDC5L CDK19 CDKN1A CEBPB CEBPZOS CHLSN CHMP1B CIMAP1B CIRBP CLEC10A CLK1 CMKLR1 COQ10B CTBS CTSB CTSZ CXCL10 CXCL9 CXXC1 CYB5D2 DAPP1 DDX3X DDX3Y DDX5 DENND4A DENND4B DIABLO DMXL2 DNAJC27 DPAGT1 DUSP1 DUSP28 DUSP6 DYNC2I2 EEF1A1 EEF2 EIF1 EIF1B EIF4A1 EIF4A2 EIF4G2 EIF5 ENTPD1 ERLIN2 ERP29 ETF1 ETV6 FBXL18 FER FGL2 FIZ1 FOS FOSB FOXN2 FTH1 FTL FUS FUZ G3BP2 GART GBP1 GBP2 GBP5 GLS GLUL GOLGB1 GSK3B GTF2A1 H1-2 H1-4 H2AC21 H2AC7 H2BC15 H2BC21 H2BC5 H3-3B H4C16 H4C4 H4C5 H4C8 HAUS5 HECA HEXIM1 HIPK1 HNRNPA1 HNRNPA2B1 HNRNPC HNRNPH1 HNRNPH3 HNRNPK HSP90AA1 IBA57 IDO1 IER2 IFI16 IFI30 IFNGR1 IFRD1 IL15 IL16 ILF2 IRF1 IRF2 IRF2BP2 IRF7 JMJD1C JUN JUNB JUND KAT7 KDM4A KDM4C KDM7A KHDC4 KLF2 KLF6 KLF7 KLHDC7B KLHL24 KRTCAP2 LAP3 LCP2 LEMD2 LRCH3 LRIF1 LY9 LYZ MACC1 MAFB MANF MAPRE2 MARCKS MED25 MED28 MEMO1 MEPCE MGAT1 MORF4L1 MPDU1 MRPL42 MS4A14 MS4A7 MSL2 MTMR6 MYBPC2 NABP1 NAGK NCF4 NCKAP1L NCOA7 NDUFA6 NDUFAF3 NEK9 NFKB2 NFKBIA NFYC NOP53 NSRP1 NUDT15 OAZ1 ODAD3 OLFML2A OMA1 OPA3 OTUD1 P2RX1 P4HA1 PABPC1 PBLD PCGF1 PCYT1A PLAAT4 PLEK PLEKHO1 PMAIP1 PNISR PNRC1 PPIA PPP1R15A PPP4R3B PREPL PRMT2 PRR14 PRRC2C PSMB8 PTBP1 PTK6 PTMA PURB RAB10 RAB30 RAB4B RALGDS RAPGEF2 RBM39 RBM7 REXO1 RFX3 RFX5 RGS5 RHBDF2 RHOB RHOQ RNF135 RNF149 RNF181 ROCK1 RPAIN RPL12 RPL13A RPL21 RPL22L1 RPL28 RPL3 RPLP1 RPS11 RPS27 RPS29 RPS9 RSRP1 RXRB SAP18 SARAF SAT1 SBDS SCAF1 SCAF11 SCO2 SCYL3 SDE2 SEC23IP SECISBP2 SETDB2 SGK1 SHF SIGLEC7 SIRPB1 SLAMF7 SLC25A19 SLC25A47 SLC2A6 SLC39A10 SLC39A13 SLC43A2 SLX4IP SOCS1 SP1 SPG11 SPOP SRRM1 SRSF3 SRSF5 SRSF7 ST3GAL1 STAT1 STAT3 STK40 SUCO SUPT5H SYNGR2 TAF10 TAGAP TAGLN2 TANK TBCCD1 TENT5C TINF2 TIPARP TLR10 TM4SF20 TM6SF1 TMBIM4 TMEM107 TMEM126A TMEM259 TMSB4X TNFSF10 TNRC6B TOMM40L TPGS1 TPM3 TPP1 TRA2B TRIM38 TRIM69 TRMO TSC22D3 TSPOAP1 TSSC4 TXNIP TYMP TYROBP UBC UBE2D3 UBP1 UQCR10 USF1 USO1 USP15 USP42 USPL1 WDR54 WDR74 XPO6 YEATS4 YES1 YPEL5 YWHAZ ZBTB10 ZBTB4 ZC3H4 ZC3H6 ZEB2 ZFAND5 ZFP36 ZFP36L1 ZMPSTE24 ZNF184 ZNF223 ZNF267 ZNF350 ZNF484 ZNF672

Column: 13059_2014_494_MOESM1_ESM.xlsx-S1_6_Gene_sets_CIITA_BIs-All_nonMHC_no_known_targets_all_CIITA
Genes (364): ACTB ACTR2 ADCY7 AFF1 AGBL5 AHR AKT1S1 AKT2 ALCAM ALOX5 ALOX5AP ANKRD22 APOL2 ARF6 ARIH1 ARPC1B ARRDC3 ASGR2 ATF7IP ATP6V1C1 B2M BACC1 BCL10 BCL6 BCLAF1 BSCL2 BTG1 C12orf60 C6orf62 C9orf72 CACYBP CALHM6 CAP1 CCDC124 CCDC174 CCDC57 CCDC9B CCL2 CCL8 CCNL1 CCR1 CD274 CD68 CD69 CD7 CD81 CD83 CD86 CDC5L CDK19 CDKN1A CEBPB CEBPZOS CHLSN CHMP1B CIMAP1B CIRBP CLEC10A CLK1 CMKLR1 COQ10B CTBS CTSB CTSZ CXCL10 CXCL9 CXXC1 CYB5D2 DAPP1 DDX3X DDX3Y DDX5 DENND4A DENND4B DIABLO DMXL2 DNAJC27 DPAGT1 DUSP1 DUSP28 DUSP6 DYNC2I2 EEF1A1 EEF2 EIF1 EIF1B EIF4A1 EIF4A2 EIF4G2 EIF5 ENTPD1 ERLIN2 ERP29 ETF1 ETV6 FBXL18 FER FGL2 FIZ1 FOS FOSB FOXN2 FTH1 FTL FUS FUZ G3BP2 GART GBP1 GBP2 GBP5 GLS GLUL GOLGB1 GSK3B GTF2A1 H1-2 H1-4 H2AC21 H2AC7 H2BC15 H2BC21 H2BC5 H3-3B H4C16 H4C4 H4C5 H4C8 HECA HEXIM1 HIPK1 HNRNPA1 HNRNPA2B1 HNRNPC HNRNPH1 HNRNPH3 HNRNPK HSP90AA1 IBA57 IDO1 IER2 IFI16 IFI30 IFNGR1 IFRD1 IL15 IL16 ILF2 IRF1 IRF2 IRF2BP2 IRF7 JMJD1C JUN JUNB JUND KAT7 KDM4A KDM4C KDM7A KHDC4 KLF2 KLF6 KLF7 KLHDC7B KLHL24 KRTCAP2 LAP3 LCP2 LEMD2 LRCH3 LRIF1 LY9 LYZ MACC1 MAFB MANF MAPRE2 MARCKS MED25 MED28 MEMO1 MEPCE MGAT1 MORF4L1 MPDU1 MRPL42 MS4A14 MS4A7 MSL2 MTMR6 NABP1 NAGK NCF4 NCKAP1L NCOA7 NDUFA6 NDUFAF3 NEK9 NFKB2 NFKBIA NFYC NOP53 NSRP1 NUDT15 OAZ1 ODAD3 OLFML2A OMA1 OPA3 OTUD1 P2RX1 P4HA1 PABPC1 PBLD PCGF1 PCYT1A PLAAT4 PLEK PLEKHO1 PMAIP1 PNISR PNRC1 PPIA PPP1R15A PPP4R3B PREPL PRMT2 PRR14 PRRC2C PTBP1 PTK6 PTMA PURB RAB10 RAB30 RALGDS RAPGEF2 RBM39 RBM7 REXO1 RFX3 RGS5 RHBDF2 RHOB RHOQ RNF135 RNF149 RNF181 ROCK1 RPAIN RPL12 RPL13A RPL21 RPL22L1 RPL28 RPL3 RPLP1 RPS11 RPS27 RPS29 RPS9 RSRP1 RXRB SAP18 SARAF SAT1 SBDS SCAF1 SCAF11 SCO2 SCYL3 SDE2 SEC23IP SECISBP2 SETDB2 SGK1 SHF SIGLEC7 SIRPB1 SLAMF7 SLC25A19 SLC25A47 SLC2A6 SLC39A10 SLC39A13 SLC43A2 SLX4IP SOCS1 SP1 SPG11 SPOP SRRM1 SRSF3 SRSF5 SRSF7 ST3GAL1 STAT1 STAT3 STK40 SUCO SUPT5H SYNGR2 TAF10 TAGAP TAGLN2 TANK TBCCD1 TENT5C TINF2 TIPARP TLR10 TM4SF20 TM6SF1 TMBIM4 TMEM107 TMEM126A TMEM259 TMSB4X TNFSF10 TNRC6B TOMM40L TPGS1 TPM3 TRA2B TRIM38 TRIM69 TRMO TSC22D3 TSPOAP1 TSSC4 TXNIP TYMP TYROBP UBC UBE2D3 UBP1 UQCR10 USF1 USO1 USP15 USP42 USPL1 WDR54 WDR74 XPO6 YEATS4 YES1 YPEL5 YWHAZ ZBTB10 ZBTB4 ZC3H4 ZC3H6 ZEB2 ZFAND5 ZFP36 ZFP36L1 ZMPSTE24 ZNF184 ZNF223 ZNF267 ZNF350 ZNF484

Column: 13059_2014_494_MOESM1_ESM.xlsx-S1_6_Gene_sets_CIITA_BIs-B_cells_all_CIITA
Genes (219): ACTB ACTR2 AFF1 AGBL5 AKT1S1 AKT2 ALCAM ARIH1 ARRDC3 ATF7IP B2M BCL10 BCLAF1 BRD2 BSCL2 BTG1 C12orf60 CACYBP CCDC124 CCDC174 CCNL1 CD69 CD74 CD83 CDK19 CEBPZOS CHLSN CHMP1B CLK1 COQ10B CXXC1 CYB5D2 DAPP1 DDX3X DDX3Y DDX5 DENND4A DIABLO DNAJC27 DPAGT1 DUSP1 EEF1A1 EEF2 EIF1 EIF1B EIF4A2 EIF4G2 EIF5 ERP29 FER FIZ1 FOS FOSB FUS FUZ GART GLS GOLGB1 GSK3B GTF2A1 H1-2 H1-4 H2AC21 H2AC7 H2BC15 H2BC21 H3-3B H4C16 H4C4 H4C5 HECA HEXIM1 HIPK1 HLA-A HLA-B HLA-C HLA-DMA HLA-DMB HLA-DOA HLA-DPA1 HLA-DPB1 HLA-DQA1 HLA-DQB1 HLA-DRA HLA-DRB1 HLA-DRB5 HLA-E HNRNPA1 HNRNPA2B1 HNRNPC HNRNPH1 HNRNPK HSP90AA1 IBA57 IER2 IFRD1 ILF2 JMJD1C JUN JUNB JUND KAT7 KDM4C KDM7A KLF2 KLF6 KLF7 KLHL24 LEMD2 LRIF1 LY9 LYZ MAPRE2 MARCKS MED25 MEPCE MORF4L1 MRPL42 MSL2 MTMR6 MYBPC2 NABP1 NCOA7 NFKB2 NFYC NOP53 OAZ1 ODAD3 OLFML2A OMA1 OPA3 OTUD1 P2RX1 P4HA1 PABPC1 PBLD PMAIP1 PNISR PNRC1 PPIA PPP1R10 PPP1R15A PPP4R3B PREPL PRR14 PRRC2C PSMB8 PTBP1 PTMA PURB RAB30 RAB4B RBM39 RBM7 REXO1 RFX3 RFX5 RHOB ROCK1 RPAIN RPL12 RPL13A RPL21 RPL22L1 RPL3 RPLP1 RPS11 RPS27 RPS29 RSRP1 SAP18 SARAF SBDS SCYL3 SDE2 SECISBP2 SHF SLC39A10 SLX4IP SPOP SRSF3 SRSF5 SRSF7 STAT3 SUCO SUPT5H TAF10 TAGLN2 TANK TBCCD1 TENT5C TM4SF20 TMEM107 TMEM126A TNRC6B TOMM40L TPGS1 TRA2B TRIM26 TSC22D3 UBC UBE2D3 USF1 USPL1 WDR54 XPO6 YES1 YPEL5 YWHAZ ZBTB10 ZBTB4 ZC3H4 ZC3H6 ZFAND5 ZFP36 ZFP36L1 ZNF184 ZNF350 ZNF672

Column: 13059_2014_494_MOESM1_ESM.xlsx-S1_6_Gene_sets_CIITA_BIs-B_cells_CE_marks
Genes (138): ACTB AKT2 ARIH1 ARRDC3 B2M BCL10 BCLAF1 BRD2 BTG1 CACYBP CCNL1 CD69 CD74 CD83 CHLSN CLK1 DDX3X DDX3Y DDX5 DENND4A DUSP1 EEF1A1 EIF1 EIF4A2 EIF4G2 EIF5 FOS FOSB FUS GART GLS GSK3B GTF2A1 H1-4 H2AC21 H2AC7 H2BC15 H2BC21 H3-3B H4C16 HEXIM1 HIPK1 HLA-A HLA-B HLA-C HLA-DMA HLA-DMB HLA-DOA HLA-DPA1 HLA-DPB1 HLA-DQA1 HLA-DQB1 HLA-DRA HLA-DRB1 HLA-DRB5 HLA-E HNRNPA1 HNRNPA2B1 HNRNPH1 HSP90AA1 IER2 IFRD1 ILF2 JUN JUNB JUND KDM4C KLF2 KLF6 KLF7 LRIF1 LY9 LYZ MAPRE2 MARCKS MED25 MEPCE MORF4L1 MTMR6 MYBPC2 NABP1 NCOA7 NFKB2 NFYC OLFML2A OTUD1 P4HA1 PBLD PMAIP1 PNRC1 PPIA PPP1R10 PPP1R15A PRRC2C PSMB8 PTMA PURB RAB4B RFX3 RFX5 RHOB RPAIN RPL12 RPL13A RPL21 RPL3 RPLP1 RPS27 RPS29 RSRP1 SARAF SBDS SCYL3 SDE2 SLC39A10 SRSF3 SRSF5 SRSF7 STAT3 SUCO TAGLN2 TM4SF20 TNRC6B TRA2B TRIM26 TSC22D3 UBC UBE2D3 USF1 USPL1 YES1 YPEL5 YWHAZ ZBTB10 ZBTB4 ZFAND5 ZFP36 ZNF672

Column: 13059_2014_494_MOESM1_ESM.xlsx-S1_6_Gene_sets_CIITA_BIs-B_cells_CIITA_not_RFX5
Genes (84): ACTR2 AFF1 AGBL5 AKT1S1 ALCAM ATF7IP BSCL2 C12orf60 CCDC124 CCDC174 CDK19 CEBPZOS CHMP1B COQ10B CXXC1 CYB5D2 DAPP1 DIABLO DNAJC27 DPAGT1 DUSP1 EEF2 EIF1B ERP29 FER FIZ1 FUZ GOLGB1 H1-2 H4C4 H4C5 HECA HNRNPC HNRNPK IBA57 JMJD1C KAT7 KDM7A KLHL24 LEMD2 MRPL42 MSL2 NOP53 OAZ1 ODAD3 OMA1 OPA3 P2RX1 PABPC1 PNISR PNRC1 PPP4R3B PREPL PRR14 PTBP1 RAB30 RBM39 RBM7 REXO1 ROCK1 RPL22L1 RPS11 SAP18 SECISBP2 SHF SLX4IP SPOP SUPT5H TAF10 TANK TBCCD1 TENT5C TMEM107 TMEM126A TOMM40L TPGS1 WDR54 XPO6 YES1 ZC3H4 ZC3H6 ZFP36L1 ZNF184 ZNF350

Column: 13059_2014_494_MOESM1_ESM.xlsx-S1_6_Gene_sets_CIITA_BIs-B_cells_MHC_all_CIITA
Genes (18): BRD2 HLA-A HLA-B HLA-C HLA-DMA HLA-DMB HLA-DOA HLA-DPA1 HLA-DPB1 HLA-DQA1 HLA-DQB1 HLA-DRA HLA-DRB1 HLA-DRB5 HLA-E PPP1R10 TRIM26 YES1

Column: 13059_2014_494_MOESM1_ESM.xlsx-S1_6_Gene_sets_CIITA_BIs-B_cells_nonMHC_all_CIITA
Genes (202): ACTB ACTR2 AFF1 AGBL5 AKT1S1 AKT2 ALCAM ARIH1 ARRDC3 ATF7IP B2M BCL10 BCLAF1 BSCL2 BTG1 C12orf60 CACYBP CCDC124 CCDC174 CCNL1 CD69 CD74 CD83 CDK19 CEBPZOS CHLSN CHMP1B CLK1 COQ10B CXXC1 CYB5D2 DAPP1 DDX3X DDX3Y DDX5 DENND4A DIABLO DNAJC27 DPAGT1 DUSP1 EEF1A1 EEF2 EIF1 EIF1B EIF4A2 EIF4G2 EIF5 ERP29 FER FIZ1 FOS FOSB FUS FUZ GART GLS GOLGB1 GSK3B GTF2A1 H1-2 H1-4 H2AC21 H2AC7 H2BC15 H2BC21 H3-3B H4C16 H4C4 H4C5 HECA HEXIM1 HIPK1 HNRNPA1 HNRNPA2B1 HNRNPC HNRNPH1 HNRNPK HSP90AA1 IBA57 IER2 IFRD1 ILF2 JMJD1C JUN JUNB JUND KAT7 KDM4C KDM7A KLF2 KLF6 KLF7 KLHL24 LEMD2 LRIF1 LY9 LYZ MAPRE2 MARCKS MED25 MEPCE MORF4L1 MRPL42 MSL2 MTMR6 MYBPC2 NABP1 NCOA7 NFKB2 NFYC NOP53 OAZ1 ODAD3 OLFML2A OMA1 OPA3 OTUD1 P2RX1 P4HA1 PABPC1 PBLD PMAIP1 PNISR PNRC1 PPIA PPP1R15A PPP4R3B PREPL PRR14 PRRC2C PSMB8 PTBP1 PTMA PURB RAB30 RAB4B RBM39 RBM7 REXO1 RFX3 RFX5 RHOB ROCK1 RPAIN RPL12 RPL13A RPL21 RPL22L1 RPL3 RPLP1 RPS11 RPS27 RPS29 RSRP1 SAP18 SARAF SBDS SCYL3 SDE2 SECISBP2 SHF SLC39A10 SLX4IP SPOP SRSF3 SRSF5 SRSF7 STAT3 SUCO SUPT5H TAF10 TAGLN2 TANK TBCCD1 TENT5C TM4SF20 TMEM107 TMEM126A TNRC6B TOMM40L TPGS1 TRA2B TSC22D3 UBC UBE2D3 USF1 USPL1 WDR54 XPO6 YES1 YPEL5 YWHAZ ZBTB10 ZBTB4 ZC3H4 ZC3H6 ZFAND5 ZFP36 ZFP36L1 ZNF184 ZNF350 ZNF672

Column: 13059_2014_494_MOESM1_ESM.xlsx-S1_6_Gene_sets_CIITA_BIs-B_cells_nonMHC_not_known_targets_all_CIITA
Genes (196): ACTB ACTR2 AFF1 AGBL5 AKT1S1 AKT2 ALCAM ARIH1 ARRDC3 ATF7IP B2M BCL10 BCLAF1 BSCL2 BTG1 C12orf60 CACYBP CCDC124 CCDC174 CCNL1 CD69 CD83 CDK19 CEBPZOS CHLSN CHMP1B CLK1 COQ10B CXXC1 CYB5D2 DAPP1 DDX3X DDX3Y DDX5 DENND4A DIABLO DNAJC27 DPAGT1 DUSP1 EEF1A1 EEF2 EIF1 EIF1B EIF4A2 EIF4G2 EIF5 ERP29 FER FIZ1 FOS FOSB FUS FUZ GART GLS GOLGB1 GSK3B GTF2A1 H1-2 H1-4 H2AC21 H2AC7 H2BC15 H2BC21 H3-3B H4C16 H4C4 H4C5 HECA HEXIM1 HIPK1 HNRNPA1 HNRNPA2B1 HNRNPC HNRNPH1 HNRNPK HSP90AA1 IBA57 IER2 IFRD1 ILF2 JMJD1C JUN JUNB JUND KAT7 KDM4C KDM7A KLF2 KLF6 KLF7 KLHL24 LEMD2 LRIF1 LY9 LYZ MAPRE2 MARCKS MED25 MEPCE MORF4L1 MRPL42 MSL2 MTMR6 NABP1 NCOA7 NFKB2 NFYC NOP53 OAZ1 ODAD3 OLFML2A OMA1 OPA3 OTUD1 P2RX1 P4HA1 PABPC1 PBLD PMAIP1 PNISR PNRC1 PPIA PPP1R15A PPP4R3B PREPL PRR14 PRRC2C PTBP1 PTMA PURB RAB30 RBM39 RBM7 REXO1 RFX3 RHOB ROCK1 RPAIN RPL12 RPL13A RPL21 RPL22L1 RPL3 RPLP1 RPS11 RPS27 RPS29 RSRP1 SAP18 SARAF SBDS SCYL3 SDE2 SECISBP2 SHF SLC39A10 SLX4IP SPOP SRSF3 SRSF5 SRSF7 STAT3 SUCO SUPT5H TAF10 TAGLN2 TANK TBCCD1 TENT5C TM4SF20 TMEM107 TMEM126A TNRC6B TOMM40L TPGS1 TRA2B TSC22D3 UBC UBE2D3 USF1 USPL1 WDR54 XPO6 YES1 YPEL5 YWHAZ ZBTB10 ZBTB4 ZC3H4 ZC3H6 ZFAND5 ZFP36 ZFP36L1 ZNF184 ZNF350

Column: 13059_2014_494_MOESM1_ESM.xlsx-S1_6_Gene_sets_CIITA_BIs-Monocytes_all_CIITA
Genes (34): ACTB CD74 CTBS CTSB EEF1A1 EIF1 FOS FTH1 FTL H1-2 H1-4 H3-3B HEXIM1 HLA-DMA HLA-DMB HLA-DOA HLA-DPA1 HLA-DPB1 HLA-DQA1 HLA-DQB1 HLA-DRA HLA-DRB1 HLA-DRB5 HLA-E LYZ MPDU1 SCO2 SGK1 TSPOAP1 TYMP WDR74 YEATS4 YES1 ZFP36L1

Column: 13059_2014_494_MOESM1_ESM.xlsx-S1_6_Gene_sets_CIITA_BIs-Monocytes_CE_marks
Genes (29): ACTB CD74 CTSB EIF1 FOS FTH1 FTL H1-4 H3-3B HEXIM1 HLA-DMA HLA-DMB HLA-DOA HLA-DPA1 HLA-DPB1 HLA-DQA1 HLA-DQB1 HLA-DRA HLA-DRB1 HLA-DRB5 HLA-E LYZ MPDU1 SCO2 SGK1 TSPOAP1 TYMP YES1 ZFP36L1

Column: 13059_2014_494_MOESM1_ESM.xlsx-S1_6_Gene_sets_CIITA_BIs-Monocytes_MHC_all_CIITA
Genes (13): HLA-C HLA-DMA HLA-DMB HLA-DOA HLA-DPA1 HLA-DPB1 HLA-DQA1 HLA-DQB1 HLA-DRA HLA-DRB1 HLA-DRB5 HLA-E YES1

Column: 13059_2014_494_MOESM1_ESM.xlsx-S1_6_Gene_sets_CIITA_BIs-Monocytes_nonMHC_all_CIITA
Genes (23): ACTB CD74 CTBS CTSB EEF1A1 EIF1 FOS FTH1 FTL H1-2 H1-4 H3-3B HEXIM1 LYZ MPDU1 SCO2 SGK1 TSPOAP1 TYMP WDR74 YEATS4 YES1 ZFP36L1

Column: 13059_2014_494_MOESM1_ESM.xlsx-S1_6_Gene_sets_CIITA_BIs-Monocytes_nonMHC_not_known_targets_all_CIITA
Genes (22): ACTB CTBS CTSB EEF1A1 EIF1 FOS FTH1 FTL H1-2 H1-4 H3-3B HEXIM1 LYZ MPDU1 SCO2 SGK1 TSPOAP1 TYMP WDR74 YEATS4 YES1 ZFP36L1

Column: 13059_2014_494_MOESM1_ESM.xlsx-S1_6_Gene_sets_CIITA_BIs-Monocytes_IFN_all_CIITA
Genes (242): ACTB ACTR2 ADCY7 AHR ALOX5 ALOX5AP ANKRD22 APOL2 ARF6 ARPC1B ASGR2 ATP6V1C1 B2M BACC1 BCL6 BRD2 BSCL2 C6orf62 C9orf72 CALHM6 CAP1 CCDC174 CCDC57 CCDC9B CCL2 CCL8 CCNL1 CCR1 CD274 CD68 CD7 CD74 CD81 CD86 CDC5L CDKN1A CEBPB CIMAP1B CIRBP CLEC10A CMKLR1 CTBS CTSB CTSZ CXCL10 CXCL9 CYB5D2 DDAH2 DENND4A DENND4B DMXL2 DPAGT1 DUSP28 DUSP6 DYNC2I2 EEF1A1 EIF1 EIF4A1 ENTPD1 ERLIN2 ETF1 ETV6 FBXL18 FGL2 FIZ1 FOS FOXN2 FTH1 FTL G3BP2 GBP1 GBP2 GBP5 GLUL H1-2 H1-4 H2BC21 H2BC5 H3-3B H4C8 HAUS5 HEXIM1 HLA-A HLA-B HLA-DMA HLA-DMB HLA-DOA HLA-DPA1 HLA-DPB1 HLA-DQA1 HLA-DQB1 HLA-DRA HLA-DRB1 HLA-DRB5 HLA-E HLA-F HNRNPH3 IDO1 IFI16 IFI30 IFNGR1 IL15 IL16 IRF1 IRF2 IRF2BP2 IRF7 JUN JUNB KDM4A KHDC4 KLF6 KLF7 KLHDC7B KRTCAP2 LAP3 LCP2 LRCH3 LY9 LYZ MACC1 MAFB MANF MED28 MEMO1 MEPCE MGAT1 MOG MPDU1 MS4A14 MS4A7 MYBPC2 NABP1 NAGK NCF4 NCKAP1L NDUFA6 NDUFAF3 NEK9 NFKBIA NOP53 NSRP1 NUDT15 OLFML2A PCGF1 PCYT1A PLAAT4 PLEK PLEKHO1 PPP1R10 PRMT2 PSMB8 PTK6 RAB10 RAB4B RALGDS RAPGEF2 RFX5 RGS5 RHBDF2 RHOQ RNF135 RNF149 RNF181 ROCK1 RPL12 RPL28 RPS27 RPS9 RSRP1 RXRB SAT1 SCAF1 SCAF11 SCO2 SEC23IP SETDB2 SGK1 SIGLEC7 SIRPB1 SLAMF7 SLC25A19 SLC25A47 SLC2A6 SLC39A13 SLC43A2 SOCS1 SP1 SPG11 SRRM1 SRSF3 SRSF5 SRSF7 ST3GAL1 STAT1 STK40 SYNGR2 TAGAP TINF2 TIPARP TLR10 TM4SF20 TM6SF1 TMBIM4 TMEM259 TMSB4X TNF TNFSF10 TNRC6B TOMM40L TPM3 TPP1 TRA2B TRIM26 TRIM38 TRIM69 TRMO TSPOAP1 TSSC4 TXNIP TYMP TYROBP UBP1 UQCR10 USF1 USO1 USP15 USP42 WDR74 YEATS4 YES1 ZBTB4 ZC3H4 ZEB2 ZFAND5 ZFP36 ZFP36L1 ZMPSTE24 ZNF223 ZNF267 ZNF484 ZNF672
